Paper: PMC13006838
Source: Rummagene, which extracts columns of genes from supplementary tables. Genes are given as human symbols even where the study used another organism, and not in the table's order.

Column: NIHMS2151741-supplement-2.xlsx-Figure_4E-Unnamed_10
Genes (5): GAPDH, OTUD5, PALM3, S100A14, SUSD2
